Paper: PMC6972505
Source: Rummagene, which extracts columns of genes from supplementary tables. Genes are given as human symbols even where the study used another organism, and not in the table's order.

Column: fmicb-10-03030.nxml--Target_gene
Caption: The primers sequence for GAPDH, INF-γ, IL-1β, IL-6, IL-10, IL-17A, IL-17F, ChCXCLi1, and ChCXCLi2 (**Table 1**)  Primer sequences for the gene expression determined by qPCRGAPDHINF-γIL-1βIL-10IL-6IL-17AIL-17FChCXCLi-1ChCXCLi-2
Genes (5): IL10, IL6, IL17A, GAPDH, IL17F
